Paper: PMC12518348 (part 5 of 7)
Gene lists read by software from the paper's tables and supplementary files (Rummagene). Names were converted to human gene symbols, whatever the organism studied; row order is not kept.

Column: Table12.xlsx-HM_Glc_su_total-Unnamed_0
Genes (670): ABCA13, ABCB10, ACACB, ACAD10, ACAD9, ACHE, ACKR3, ACTG1, ADAM32, ADGRF5, AGK, AGPAT4, AHCY, AHSG, AHSP, AKAP10, AKAP17A, AKIP1, ALAS1, ALAS2, ANGPT2, ANGPTL4, ANKRD37, AOAH, AQP6, ARHGEF6, ARID5A, ARID5B, ARRDC2, ASIC3, ASMTL, ASTN2, ATF3, ATP10B, AVPR1A, B4GALNT4, BACE2, BAIAP2L1, BAMBI, BBC3, BCL2L1, BCL2L2-PABPN1, BCL7A, BIN1, BIVM, BMP2, BNIP3L, BOK, BPGM, BTF3, BTG1, BTG2, C12orf57, C15orf40, C1orf198, C1orf216, C1orf54, C3orf62, C4BPB, C6orf163, C7orf25, CA3, CA5B, CABIN1, CALD1, CAPS2, CARS2, CAVIN2, CCDC125, CCDC66, CCDC88C, CCDC90B, CCN1, CD9, CDC42EP1, CDH11, CDH26, CDH5, CDK5RAP1, CDKN1C, CEACAM1, CEBPD, CEP112, CEP295NL, CFAP69, CHD3, CHP2, CHST2, CHST6, CIBAR1, CIC, CITED2, CLDN5, CLEC14A, CLEC3B, CLN5, CMTM3, CMTM7, CNRIP1, COA1, COL3A1, COL5A2, COQ6, COXFA4L2, CPAMD8, CRKL, CRMP1, CSDC2, CSRNP1, CTHRC1, CXCR4, CYP26B1, CYP4F3, DAP3, DCAF12, DDHD2, DDIT4L, DDX46, DENND2B, DHRS3, DHX35, DIPK1B, DISP1, DISP2, DLST, DMTN, DNAL1, DOCK9, DRC4, DUSP1, DUSP2, DUSP4, DUSP5, DUSP8, ECE1, ECHDC1, ECI2, ECSCR, EDN1, EEF1A1, EEF1G, EFHC1, EFNB2, EGF, EGFL7, EGLN3, EGR1, EIF3I, EIF4A3, EIF6, ELF1, ELOVL1, ENG, ENO1, EPB42, EPPIN, ERF, ERGIC3, ERI2, ESAM, ESPN, EVA1B, EXOSC5, FAAP24, FAM110B, FAM111B, FAM124B, FAM135A, FAM171B, FAM241A, FAM43A, FAM47E, FAU, FBL, FBXO15, FBXO31, FBXO7, FCRL5, FGA, FGB, FGD3, FGF23, FGG, FHDC1, FHL3, FKBP8, FLT1, FMOD, FOS, FOSB, FOXC1, FOXO1, FRK, FRMD8, FRRS1L, GABRP, GALNT16, GALNT18, GARIN1A, GATA2, GATA6, GFUS, GGT6, GIGYF2, GIT2, GNA13, GNB2, GNPTAB, GOLGA8N, GOLGA8R, GPATCH2L, GPIHBP1, GPR65, GPS1, GPX1, GRAP2, GSAP, GTF2F1, GTF2H2, GTF2H2C, GUK1, GYPC, H2AC20, H2AC6, H2BC12, H3-3B, H3C11, H4C5, H4C6, HACD2, HBA1, HBA2, HBG1, HBG2, HBM, HBZ, HDAC8, HDHD3, HEMGN, HERC2, HES4, HFE, HHEX, HIC2, HMG20A, HNRNPF, HNRNPK, HS3ST1, HSD17B14, HTT, ICAM2, ID1, ID2, ID3, ID4, IER2, IFI6, IGF2, IGFBP3, IGSF6, IMPDH2, INTS9, IRF2BP2, IRF2BPL, IRS2, ISG15, ISLR2, ITGA2, ITM2A, ITPRIP, ITSN1, JCAD, JOSD1, JUN, JUNB, JUND, KANK3, KCNA5, KCNG4, KCNJ12, KCNJ15, KCNJ8, KDM7A, KEL, KHSRP, KIF26A, KLF1, KLF2, KLF3, KLF4, KLF6, KYNU, L2HGDH, LAYN, LEPR, LGALS4, LIFR, LILRB5, LIPT1, LMF2, LRBA, LRRC17, LRRN2, LY6H, LYL1, MADCAM1, MAEL, MAFF, MAPK8IP1, MAST1, MBNL3, MDK, MED26, MED28, MEFV, MEX3D, MFN1, MIF, MILR1, MIPOL1, MKNK1, MMRN1, MMS22L, MOSPD2, MPPE1, MRPL46, MRS2, MS4A14, MTREX, MUC3A, MYBPC2, MYH2, MYL11, NAB1, NAIP, NAP1L1, NDRG1, NDUFAF6, NECAP2, NEDD9, NET1, NFAM1, NFE2, NFIL3, NKD1, NMNAT1, NMNAT3, NOM1, NOP53, NOPCHAP1, NPFFR1, NPIPB11, NR4A1, NR4A2, NT5C, NT5DC1, NUCLEOLIN, NUMB, NVL, OIT3, OPRK1, OR10A2, OR14J1, OR1A1, OR2G6, OR2L2, OR2M3, OR4K17, OR51M1, OR52I1, OR6J1, OR9H1, ORM1, OSBPL9, OTUD1, P3H2, PAAF1, PABPC1, PCBP1, PCDH9, PCDHA4, PCGF2, PDHX, PDK4, PECAM1, PELI2, PFKL, PGRMC1, PHLDA1, PHOSPHO1, PIGN, PIP4K2A, PKD1L1, PLCL2, PLEK2, PNCK, PNP, PNPO, PNPT1, POLR2M, POSTN, POU5F2, PPBP, PPP1R15A, PRDM5, PRDM8, PROSER2, PRSS27, PTPN20, QPCT, R3HDM1, R3HDM4, RAB11FIP4, RABAC1, RAC1, RACK1, RAMP2, RASGRP4, RASIP1, RBFA, RBM22, RELA, RHAG, RHOB, RHOC, RNFT1, RPL10, RPL10A, RPL12, RPL13, RPL13A, RPL15, RPL17, RPL18, RPL18A, RPL19, RPL22, RPL23A, RPL24, RPL26, RPL27, RPL29, RPL3, RPL31, RPL32, RPL34, RPL35, RPL36, RPL36A, RPL39, RPL4, RPL5, RPL7, RPL8, RPLP0, RPLP2, RPS10, RPS11, RPS12, RPS14, RPS16, RPS18, RPS19, RPS21, RPS27A, RPS29, RPS3, RPS3A, RPS5, RPS6, RPS6KB1, RPS7, RPS8, RPS9, RPSA, RRAGA, RSBN1, RSPH10B, RSPH10B2, RUNDC3A, S100PBP, S1PR1, SACM1L, SAMD12, SARAF, SBSPON, SCAND1, SCART1, SCGB3A2, SCN3B, SCRN3, SELENOW, SEM1, SEMA3C, SEMA4F, SEMA7A, SENP8, SEZ6L2, SFT2D2, SH2B2, SH2D3C, SH3BP4, SHANK3, SHISA9, SIGLEC1, SIVA1, SLC11A2, SLC16A3, SLC22A5, SLC25A37, SLC25A39, SLC25A40, SLC25A6, SLC28A2, SLC2A1, SLC2A11, SLC35F5, SLC38A5, SLC38A6, SLC4A1, SLC75A1, SLX4, SMAD7, SMAGP, SMOX, SNCA, SNRK, SNRNP40, SNRNP48, SORBS3, SOX17, SOX18, SOX7, SPG11, SPIN3, SPRED2, SPRY2, SPRYD4, SPTA1, SPTLC3, SRBD1, SSH2, SSR2, ST3GAL3, ST6GALNAC3, ST8SIA6, STAP2, STRADA, STX8, SULF2, SULT1B1, SULT1C4, SULT1E1, SUOX, SUPT20H, SYT11, TAL1, TAOK3, TAS2R13, TAS2R14, TATDN3, TBC1D8B, TBC1D9, TBX15, TCERG1, TCHP, TEC, TEK, TENT5C, TF, TFR2, TGIF1, THEM4, THSD1, TIE1, TIPARP, TLE1, TLR3, TLR6, TMCC2, TMCC3, TMEFF2, TMEM100, TMEM143, TMEM144, TMEM145, TMEM182, TMEM200C, TMEM212, TMEM269, TMEM272, TMEM45A, TMEM88, TMSB10, TMSB4X, TNKS2, TNNT3, TOM1L2, TOP1, TPCN1, TPH1, TPMT, TRDMT1, TRH, TRIM58, TRPM6, TRPV1, TSC22D3, TSPAN14, TSSK3, TUBG2, TXNRD3, UBA2, UBA3, UBA52, UBALD1, UBE3B, UBXN6, UGT8, VAMP1, VIM, VN1R1, VPS45, WASF2, WDR37, WDR47, WDR62, YOD1, YTHDC2, ZBED1, ZBTB2, ZCCHC3, ZFAND5, ZMIZ1, ZNF10, ZNF124, ZNF169, ZNF254, ZNF263, ZNF275, ZNF44, ZNF467, ZNF492, ZNF493, ZNF496, ZNF503, ZNF519, ZNF566, ZNF569, ZNF579, ZNF581, ZNF586, ZNF587, ZNF587B, ZNF605, ZNF66, ZNF675, ZNF680, ZNF684, ZNF708, ZNF726, ZNF780A, ZNF780B, ZNF793, ZNF814, ZNF829, ZNF85, ZNF875, ZSCAN30, ZXDC

Column: Table12.xlsx-HM_Catech-Unnamed_0
Genes (725): A2M, AASS, ABCA1, ABCA7, ABCF2-H2BK1, ABLIM2, ABRA, ACE, ACKR1, ACSM3, ACTG2, ADAMTS14, ADAMTS4, ADAMTS5, ADGRD1, ADGRE2, ADH1B, ADRA1A, ADRB1, AGTR1, AGTR2, AHNAK2, AHSG, AHSP, ALAS2, ALDH1A3, ALDH1L1, ALDH8A1, ALG14, ALOX5, ALOX5AP, ANGPTL2, ANK1, ANKRD33B, ANPEP, ANXA8, AOX1, APCDD1L, APLN, APOA1, APOBR, APOC2, APOD, APOE, AQP7, AQP9, AR, AREG, ARHGAP9, ARL4C, ARPP21, ASF1B, ASPN, ASRGL1, ATF3, ATP2A1, ATP6V1C2, ATP8B3, B3GALT5, B3GAT2, B3GNT7, BCL3, BCL6, BDNF, BICDL1, BIRC3, BMPR1B, BRCA2, BSPRY, BST2, BTN3A1, BTN3A3, C1QTNF1, C1QTNF2, C1R, C1RL, C1S, C4B, C4orf54, CA1, CA12, CA3, CACNA1B, CACNA1G, CACNA2D2, CAPG, CAPN14, CARD16, CATSPERT, CBLN1, CCDC80, CCL14, CCL2, CCN1, CCN5, CCR2, CD101, CD163, CD177, CD300E, CD33, CD55, CD68, CD74, CD83, CDC45, CDC6, CDCA3, CDCP1, CDT1, CEBPD, CEMIP, CENPU, CES1, CETP, CFAP298-TCP10L, CFB, CFD, CFH, CHI3L1, CHRM3, CIITA, CILP2, CIMAP1B, CKB, CLDN10, CLDN11, CLEC5A, CLSPN, CMPK2, CNOT11, CNTFR, CNTN1, CNTNAP1, COL11A2, COL13A1, COL20A1, COL21A1, COL24A1, COL2A1, COL9A1, COL9A2, CORIN, CP, CPA3, CPM, CPNE5, CPXM2, CRABP2, CREB5, CRIPTO, CRLF1, CRYM, CSF2RB, CSF3, CSPG5, CTF1, CTSC, CUX2, CXCL1, CXCL8, CXCR4, CYBC1, CYP1B1, CYP2J2, CYP3A7, CYP4B1, CYS1, DDAH2, DEFA1B, DEPP1, DHX58, DIRAS3, DLL1, DMC1, DNAH11, DNAH7, DNAJC5G, DOC2B, DPEP2, DPP3, DPP7, DPYSL4, DRC11, DTL, DUSP1, DUSP10, DUSP2, DUSP23, DUSP5, DYNLT5, E2F1, E2F2, E2F7, ECM2, EDAR, EDN2, EGR1, EGR3, ELF3, ENTPD2, EPSTI1, ESR1, ESRP1, ETS2, EXO1, F13A1, F2RL1, F2RL3, FAAH2, FABP2, FAIM2, FAM111B, FAM153A, FAM184A, FAM216B, FAM43B, FAT3, FBN3, FBXL8, FCER1G, FCGBP, FCGR2A, FCN3, FERMT1, FGB, FGF12, FGF14, FGF5, FGFR3, FGL2, FGR, FHL1, FKBP5, FNDC1, FOLH1, FOS, FOSB, FOSL1, FOXO6, FPR1, FPR2, FRAT1, FREM1, FREM2, FRMD1, GABRE, GADD45B, GADD45G, GALNTL6, GAS1, GBP1, GBP3, GBP5, GC, GFPT2, GGT5, GIMAP1-GIMAP5, GIMAP8, GINS2, GNA15, GNMT, GOLGA8O, GPAT2, GPD1L, GPR22, GPR63, GPR85, GREB1L, GRIN2A, GSTT2B, H1-5, H2AC11, H2AC12, H2AC13, H2AC14, H2AC15, H2AC16, H2AC17, H2AC21, H2AC4, H2AC7, H2AC8, H2BC10, H2BC11, H2BC13, H2BC14, H2BC17, H2BC3, H2BC4, H2BC6, H2BC7, H2BC8, H2BC9, H3C10, H3C12, H3C13, H3C14, H3C15, H3C4, H3C7, H3C8, H4C1, H4C9, HAMP, HAS3, HBA1, HBA2, HBG1, HBG2, HBM, HBZ, HCK, HCLS1, HCN3, HECW1, HEMGN, HERC5, HHIP, HILPDA, HK3, HLA-DMB, HLA-DOA, HLA-DPA1, HLA-DPB1, HLA-DQA1, HLA-DRA, HLA-F, HMOX1, HP, HPR, HRH1, HRK, HS6ST2, HSD17B1, HSD17B8, HSD3B7, HSPA6, HSPB1, HSPB3, IFI27, IFI44, IFI44L, IFI6, IFIT2, IFIT3, IFITM1, IFITM2, IGDCC4, IGFLR1, IGSF10, IL15RA, IL17RA, IL18R1, IL1B, IL1R1, IL1R2, IL2RA, IL2RB, IL33R, IL3RA, IL6, INHBA, INHBB, INKA1, IQSEC3, IRF7, IRX2, ITGAM, ITGB2, ITGB4, ITIH4, ITLN1, JAK3, JUN, KCNC4, KCNIP2, KCNK1, KCNK3, KCNMB2, KCNMB4, KCNQ5, KCNT1, KEL, KIAA0040, KIAA0408, KIAA1549L, KIAA1755, KIF21A, KLF4, KLF9, KRT80, LCN10, LCN6, LEFTY2, LENG9, LEPR, LGALS9, LIG1, LILRA1, LILRA2, LILRA5, LILRA6, LILRB1, LILRB2, LILRB4, LMO3, LMOD2, LRRC4, LRRC66, LRRC7, LRRN1, LRRTM1, LSAMP, LSMEM2, LUM, LUZP2, LY6E, LY6H, LYVE1, MAPT, MARCHF11, MARCO, MCEMP1, MCM10, MCM2, MCTP1, MDK, MED12L, MEDAG, MGAM, MGP, MGST1, MID1IP1, MME, MMP8, MMP9, MOG, MRC1, MSMO1, MT1E, MT1M, MT1X, MT2A, MUC16, MUSK, MVP, MX1, MX2, MXD3, MXRA5, MYBL1, MYBL2, MYBPC1, MYBPC2, MYC, MYCN, MYH1, MYH6, MYH8, MYL7, MYO1G, MYOC, MYOM3, NALF1, NAMPT, NANOS1, NAV1, NES, NGFR, NKD1, NLGN3, NLGN4X, NLRC4, NMB, NNAT, NNMT, NOX4, NPIPA5, NPIPA8, NPIPB6, NPPA, NPR3, NPTX2, NR4A1, NR4A2, NR4A3, NREP, NRG1, NSG1, NT5C1A, NT5E, NTF3, NTNG1, NXPH2, OAS1, OAS2, OAS3, OGN, OIT3, OLFM1, OPRK1, OR2A5, OSMR, OTUD1, PADI2, PAK3, PAPSS2, PARP10, PC, PCARE, PCBP3, PDE8B, PDK4, PEBP4, PFKFB2, PHACTR3, PHF24, PHOSPHO1, PHYHIP, PI15, PIEZO2, PIK3AP1, PIMREG, PITPNC1, PKD1L2, PLA2G2A, PLCH1, PLD4, PLEKHG4B, PLGLB2, PLTP, PNPLA7, PODN, POTEI, PPBP, PPIP5K2, PPP1R16B, PPP1R1C, PPP1R3A, PRDM6, PRDM8, PRF1, PRG4, PRND, PRRT2, PRRT4, PRSS12, PRSS35, PSMB9, PTGIS, PTN, PTPRO, PTPRQ, PTX3, RAD51, RAD51AP1, RARRES1, RASGRP1, RASL11A, RDH10, REP15, RETN, RGL3, RGPD2, RGS1, RHOU, RHPN1, RIMS3, RIPOR2, RMI2, RNF122, ROM1, ROPN1B, RPGR, RSAD2, RTN4R, RTN4RL1, S100A1, S100A12, S100A9, SACK1F, SAMD11, SAMD9L, SAMHD1, SAPCD2, SASH3, SBNO2, SCN3A, SCN4B, SDC1, SDF2L1, SEC14L5, SELE, SEMA4B, SERPINA3, SERPINB8, SERPINE1, SERPINF1, SFRP1, SH3RF3, SHC3, SIGLEC10, SIGLEC14, SIGLEC9, SIK1, SLA, SLAMF1, SLAMF8, SLC1A1, SLC24A3, SLC25A18, SLC25A19, SLC26A2, SLC26A7, SLC35F1, SLC38A3, SLC39A8, SLC44A5, SLC52A3, SLC5A6, SLC9A5, SLCO2A1, SLCO5A1, SLFN12L, SLPI, SMIM11, SMOC1, SNAP91, SNCA, SNCAIP, SNED1, SOCS1, SOCS3, SP6, SPESP1, SPMIP1, SPNS2, SPP1, SPTA1, SRPK3, SRPX2, ST8SIA2, STAT3, STIMATE-MUSTN1, STON1-GTF2A1L, STXBP2, SULT1C2, SULT1E1, SUSD4, SUSD5, SV2C, SVOPL, SYN2, SYNPO2L, SYT9, TAF4B, TBC1D3, TBC1D3L, TBXAS1, TC2N, TCF19, TENM2, TENM3, TENM4, TENT5C, TF, TFPI2, TGFBR2, TGM2, THBS1, THRB, TIMP1, TIMP4, TIPARP, TLR2, TLR8, TMEM255B, TMEM59L, TMIGD3, TMSB15A, TMT1A, TNC, TNFAIP6, TNFRSF11B, TNFRSF4, TNFRSF6B, TNFSF13, TNFSF13B, TNMD, TNN, TNNT3, TPD52L1, TPO, TPPP3, TPSB2, TRIM36, TSPAN32, TUBA3D, TUBA3E, TUBA4A, TUBB1, TYMS, TYRP1, UBA7, UBE2L6, UGCG, USP18, VDR, VSIG4, VWA5A, WIPF3, WNT3, WSCD2, WWC1, XAF1, XIRP2, XKR5, XPNPEP2, YBX3, YIPF1, ZMYND10, ZNF385B, ZP3, ZWINT

Column: Table12.xlsx-HM_Mit_genes-Unnamed_0
Genes (15): AHSG, APOB, ATF3, IER3IP1, INTS1, ISG15, MCM8, MTG1, MYO15B, ORM1, SELE, SH3TC1, SHC2, TAF1C, TF

Column: Table12.xlsx-SM_BW-Unnamed_0
Genes (2304): AACS, AARS1, ABAT, ABCA10, ABCA6, ABCA9, ABCB6, ABCC1, ABCF3, ABHD13, ABHD2, ABI3BP, ABRAXAS2, ACAA2, ACACB, ACAD11, ACADS, ACADVL, ACBD6, ACCS, ACOT1, ACOT2, ACOX1, ACSL4, ACTC1, ACTR1A, ACTR2, ACVR2B, ACY1, ADAM22, ADAM32, ADAM33, ADAMTS10, ADAMTS13, ADAMTS4, ADAMTSL3, ADARB1, ADCYAP1, ADGRG6, ADGRL4, ADH1B, ADH5, ADSS1, AFF4, AFG3L2, AGAP1, AGPAT3, AGPAT4, AGPAT5, AGTR2, AHCTF1, AHCYL1, AHCYL2, AIFM1, AIP, AJUBA, AK3, AK6, AKIRIN2, AKNA, AKR1C1, AKTIP, ALAS1, ALDH2, ALDH3B1, ALDH4A1, ALG2, ALKBH5, ALMS1, ALPK3, ALYREF, AMDHD1, AMDHD2, AMER1, AMOTL1, ANAPC4, ANGPT1, ANGPT2, ANGPTL4, ANKH, ANKRD13A, ANKRD17, ANKRD23, ANKRD36, ANKRD36B, ANKRD36C, ANKRD40, ANKRD52, ANKRD63, ANKRD9, ANKS1B, ANLN, ANO5, ANTXR1, ANTXR2, ANXA11, ANXA4, ANXA7, AP1B1, AP1G1, AP1G2, AP2B1, AP3M1, APAF1, APBA2, APH1B, API5, APIP, APOC1, APOOL, AQP4, ARB2A, ARFGAP3, ARFGEF2, ARG2, ARHGAP1, ARHGAP12, ARHGAP17, ARHGAP24, ARHGEF17, ARHGEF2, ARHGEF25, ARID1B, ARIH1, ARK2N, ARL5A, ARL6IP4, ARL6IP6, ARL8B, ARMC1, ARMCX2, ARMCX6, ARNT2, ARPC5L, ARPP19, ARRDC1, ARRDC4, ARSB, ARSD, ARV1, ASAP2, ASB16, ASB2, ASH1L, ASPA, ASPRV1, ASRGL1, ASXL3, ATAD1, ATF6, ATG101, ATG2A, ATG4D, ATL2, ATP13A3, ATP1A1, ATP1B1, ATP2A1, ATP2A2, ATP5MC3, ATP5MF, ATP5MJ, ATP5MK, ATP5PB, ATP6V1A, ATP8A1, ATP9A, ATPAF2, ATXN1L, ATXN7L1, AURKAIP1, AVIL, AXIN2, AZIN1, B3GALT5, B4GALT1, B4GALT4, B4GALT5, B9D1, BAG3, BAG5, BAZ1B, BBS9, BCAM, BCAP29, BCAS2, BCAS4, BCAT1, BCCIP, BCKDK, BCL2L1, BCL3, BLVRB, BMAL1, BMERB1, BMP3, BMP8B, BMPER, BMS1, BNC2, BNIP2, BNIP3, BOC, BOD1L1, BOK, BOLA3, BRD3, BRD3OS, BRICD5, BRIP1, BRWD1, BSN, BTBD1, BTBD9, BTF3, BUB1, BZW1, C11orf24, C12orf75, C14orf132, C14orf93, C17orf100, C17orf58, C18orf32, C19orf12, C1D, C1QTNF3, C1QTNF4, C1QTNF6, C1orf87, C21orf58, C22orf39, C2CD5, C2orf68, C2orf69, C5, C8G, C9orf40, C9orf72, CA10, CA2, CAAP1, CAB39, CABLES1, CACNA1H, CACNA2D2, CALHM2, CALM1, CALM2, CAMK2B, CAMK2G, CAMKK1, CAMSAP2, CAP2, CARHSP1, CARM1, CAST, CBS, CBX2, CCDC102A, CCDC12, CCDC120, CCDC136, CCDC149, CCDC3, CCDC30, CCDC43, CCDC47, CCDC69, CCDC85B, CCM2, CCN1, CCN3, CCNA2, CCNB3, CCND3, CCNG2, CCNH, CCNT1, CCP110, CCR10, CD164, CD276, CD2AP, CD38, CD55, CD59, CD72, CD79B, CD93, CD99L2, CDADC1, CDAN1, CDC25B, CDC37, CDC37L1, CDC42, CDC42EP4, CDC50A, CDCA4, CDH15, CDHR5, CDK16, CDK18, CDK5R1, CDK5RAP3, CDK6, CDKN1A, CDON, CEACAM19, CEBPA, CEBPB, CEBPG, CELF1, CELF2, CELSR1, CELSR2, CENPE, CENPS, CENPU, CEP120, CEP126, CEP170B, CEP20, CEP290, CEP295NL, CEP41, CEP76, CEP78, CERK, CERS4, CERT1, CES2, CES3, CFAP107, CFAP36, CFD, CFLAR, CGNL1, CHAC1, CHCHD10, CHCHD2, CHD3, CHL1, CHMP1B, CHMP4B, CHODL, CHRD, CHRNE, CIAO2B, CIART, CIC, CIDEB, CILP, CIMIP2B, CINP, CIPC, CISD1, CISH, CITED4, CLCN5, CLDN10, CLDN14, CLDN15, CLDND1, CLIC4, CLIC5, CLIP1, CLIP3, CLIP4, CLOCK, CLTB, CLTC, CLUH, CMC2, CMPK1, CNBP, CNKSR1, CNNM2, CNOT1, CNOT4, CNST, CNTFR, CNTLN, CNTN3, CNTNAP2, CNTNAP4, CNTRL, COA1, COBL, COL12A1, COL16A1, COL19A1, COL22A1, COL24A1, COL4A3, COL4A4, COL8A2, COL9A2, COMMD6, COPG2, COPS5, COPS8, COQ10B, COQ2, COQ9, COX14, COX17, COX6C, COX7A1, COX7B, COXFA4, CPA3, CPAP, CPD, CPEB2, CPEB4, CPLANE2, CPNE1, CPNE5, CRABP2, CRACD, CRADD, CRAT, CREB3L4, CRK, CRKL, CRLS1, CRY2, CRYAB, CSDC2, CSE1L, CSNK1A1, CSNK1D, CSPG5, CSRNP1, CSRNP3, CST3, CSTF2T, CSTPP1, CTDSP2, CTSA, CUEDC1, CUL3, CUL5, CUTC, CWC15, CXCL13, CYB561D1, CYBRD1, CYCS, CYP27C1, CYP2J2, CYP2R1, CYREN, CYRIA, CYS1, CYSLTR1, CYSTM1, CYTH1, DAAM2, DAB1, DAB2IP, DACT3, DAPK1, DAPK2, DBNDD2, DCAF12L1, DCAF12L2, DCAF6, DCBLD2, DCLK1, DCTN5, DCTPP1, DCUN1D1, DCUN1D2, DCUN1D4, DCUN1D5, DCXR, DDAH2, DDIT4, DDN, DDR2, DDX19A, DDX24, DDX3X, DDX47, DECR1, DENND1A, DENND2A, DENND2B, DENND4B, DERL1, DFFA, DGKG, DHRS11, DHRS7, DHX57, DIAPH3, DIRAS1, DIRAS3, DISP2, DLGAP4, DLST, DMRT2, DNAH10, DNAH14, DNAI4, DNAJA2, DNAJB5, DNAJC18, DNAJC19, DNAJC25, DNAL4, DNASE1, DNER, DNM3, DOCK11, DOHH, DOK7, DPF3, DPH5, DPM1, DPP9, DPY19L4, DPYSL5, DR1, DSC2, DSC3, DSEL, DTX3, DTX4, DUSP5, DUSP7, DVL1, DVL2, DYNC1I2, DYNC2H1, DYNC2I2, DYNC2LI1, DYNLL2, DYNLT2B, DYNLT3, DYRK1B, DZIP1L, E2F3, EBAG9, EBF1, EBF3, ECD, ECH1, ECHDC3, EDA2R, EDIL3, EDN3, EDNRA, EEF1A1, EEF2, EFCAB13, EFHC1, EGF, EGFL6, EGLN2, EHBP1, EI24, EIF1AD, EIF1AX, EIF1B, EIF2B3, EIF2S2, EIF3E, EIF3L, EIF4A3, EIF4E, EIF4E3, EIF4G2, EIF4H, EIF5A, ELL, ELL2, ELMOD2, ELOC, EMC10, EMC4, EMC6, EMP3, EMX2, ENAM, ENDOG, ENSA, ENY2, EOGT, EPB41L2, EPB41L3, EPHA7, EPM2A, EPM2AIP1, EPOP, ERAL1, ERBB2, ERBB3, ERCC4, ERGIC2, ERGIC3, ERH, ERMAP, ERMARD, ERP29, ERV3-1, ERVK3-1, ESR1, ETF1, ETFA, ETFDH, ETNK2, ETS2, EVC2, EXO1, EXOC8, EZR, FAF2, FAHD2A, FAM110D, FAM111B, FAM117A, FAM117B, FAM131A, FAM135A, FAM156A, FAM161A, FAM171A2, FAM174A, FAM184A, FAM199X, FAM220A, FAM222A, FAM234A, FAM240C, FAM53B, FAM86B1, FANCD2, FANCE, FANCF, FANCG, FARP2, FASTKD2, FASTKD5, FAT3, FAXDC2, FBF1, FBXL2, FBXO17, FBXO28, FBXO34, FBXO5, FBXW2, FBXW5, FBXW8, FCGBP, FCHO2, FDX1, FEM1A, FEM1B, FERMT2, FGD1, FGF11, FGF14, FGF9, FGFR4, FGGY, FHDC1, FHL5, FIRRM, FKBP3, FKBP7, FLAD1, FLRT3, FMNL2, FMO4, FMR1, FN3KRP, FNTB, FOSL2, FOXK2, FOXO1, FOXRED2, FRAS1, FSCN1, FUBP1, FUNDC2, FYTTD1, FZD2, FZD3, FZD4, FZD5, G3BP1, G3BP2, GABPB1, GABRE, GADD45A, GADD45B, GADD45GIP1, GALC, GALNT2, GALNT5, GALNT7, GAPVD1, GARIN5A, GAS2, GATC, GBA1, GBA2, GBE1, GCFC2, GCK, GCNT1, GCOM1, GDF7, GEN1, GFM2, GFOD1, GFRA1, GHDC, GJC1, GLI2, GLI3, GLIPR2, GLIS3, GLRX, GLRX5, GLUL, GLYR1, GMCL1, GNA13, GNB5, GNE, GNPTAB, GORAB, GOT1, GOT2, GPAT4, GPATCH2L, GPBP1L1, GPC3, GPC5, GPD1, GPD2, GPHRB, GPLD1, GPN2, GPN3, GPR108, GPR137B, GPR155, GPR156, GPR157, GPR173, GPR4, GPR63, GPX7, GRB10, GRB14, GREM2, GRIN2D, GRPEL1, GSG1, GSK3B, GSPT1, GTF2A2, GTF2F1, GTF3C1, GTPBP1, GTPBP4, GTSE1, GUF1, GXYLT2, GZF1, H2AC11, H2AC25, H2AZ1, H3C12, H4C11, H4C13, H4C6, H6PD, HADHA, HADHB, HAGH, HAGHL, HAPSTR1, HASPIN, HAT1, HAUS1, HBS1L, HCCS, HDAC4, HEATR5B, HECTD2, HECW1, HENMT1, HERC1, HERC4, HERC6, HES1, HES4, HES6, HHAT, HHIPL1, HIBADH, HIF3A, HIGD1A, HINFP, HIPK1, HMCES, HMCN2, HMGA1, HNRNPA0, HNRNPD, HNRNPH2, HNRNPH3, HOOK2, HOXB2, HOXC4, HPN, HPS3, HS6ST2, HS6ST3, HSBP1L1, HSD17B1, HSD17B11, HSD17B12, HSD17B14, HSDL2, HSF4, HSPA2, HSPA9, HSPE1, HTD2, HYCC1, IBTK, ICA1L, ID1, IDH2, IDH3A, IDI1, IDI2, IER3IP1, IFFO2, IFIT5, IFT122, IFT140, IFT27, IFT52, IFT74, IFT88, IGBP1, IGF1R, IGF2BP1, IGFBP6, IGFBP7, IGFN1, IGSF11, IL17B, IL17RD, IL20RA, IL31RA, IL32, IL33R, ILRUN, IMPA2, IMPACT, ING4, INO80B, INO80D, INPP1, INPP4B, INPP5F, INTS4, INVS, IP6K3, IPO13, IPPK, IQGAP2, IRAK1BP1, IRF2BPL, IRGQ, ISCA1, IST1, ISY1, ISYNA1, ITCH, ITGA2, ITGA9, IWS1, JAM3, JMJD6, JOSD1, JPT2, JUNB, JUP, KANK1, KANSL2, KATNAL2, KAZN, KCNC1, KCNH1, KCNJ2, KCNJ3, KCNQ5, KCTD18, KCTD20, KCTD7, KDM1B, KDM3B, KDM4B, KERA, KHDC1, KHDC4, KIAA0040, KIAA0232, KIAA1191, KIAA1614, KIAA1671, KIDINS220, KIF11, KIF1C, KIF21A, KIF23, KIF2A, KIF5B, KIRREL1, KLF10, KLF13, KLF3, KLF5, KLF9, KLHL18, KLHL25, KLHL26, KLHL30, KLHL33, KLHL8, KMT2A, KNL1, KNOP1, KPNA6, KRABD4, KRT80, L3HYPDH, LAD1, LAMP2, LAMTOR5, LAPTM4B, LARGE1, LARP4, LARP4B, LBX1, LDB1, LDHA, LDHB, LDLRAP1, LDOC1, LETM1, LGALSL, LGI1, LGR5, LHFPL2, LIMS1, LIMS3, LIN7C, LIPG, LIX1, LIX1L, LLGL1, LMO3, LMTK2, LMX1B, LNX2, LONP2, LONRF3, LPCAT2, LPCAT3, LPL, LRIG3, LRP5, LRRC23, LRRC34, LRRC4, LRRC49, LRRC4B, LRRCC1, LSM1, LSM11, LSM3, LTA4H, LTK, LUZP1, LYPLA1, LYRM7, LYSMD3, LZTFL1, LZTS1, MAB21L3, MACO1, MACROD1, MACROH2A1, MAD2L1BP, MAEA, MAF, MAFB, MAFG, MAGED2, MAGT1, MALT1, MAML3, MAN1B1, MAOA, MAOB, MAP1A, MAP1LC3A, MAP1S, MAP2K3, MAP2K5, MAP2K6, MAP3K1, MAP3K14, MAP3K7CL, MAP3K9, MAP6, MAPK10, MAPK12, MAPK14, MAPK1IP1L, MAPK6, MAPK8IP1, MAPKAPK2, MAPKAPK3, MAPRE3, MARCHF2, MARCHF5, MARCHF7, MARCHF9, MARK3, MASP1, MAST2, MAU2, MB, MB21D2, MBD1, MBNL1, MBNL3, MCC, MCFD2, MDH2, MDM2, ME1, ME2, MED12, MED12L, MED13, MED14, MED20, MED24, MED27, MED9, MEDAG, MEF2C, MEF2D, MEST, METRN, METTL21C, MEX3B, MFAP1, MFAP2, MFAP3, MFN2, MGAT4C, MGAT5, MGRN1, MIB1, MICAL1, MICOS10, MID1IP1, MID2, MIDN, MIEF1, MIMS1, MIMS2, MINAR1, MINDY1, MIS18BP1, MKLN1, MKNK2, MKS1, MKX, MLC1, MLEC, MLF2, MLH3, MLLT3, MLXIP, MMP11, MMP14, MMP8, MN1, MOB3C, MORF4L2, MOV10, MPV17L, MPZL2, MRAP2, MRE11, MRFAP1, MRFAP1L1, MRM3, MRPL10, MRPL13, MRPL14, MRPL15, MRPL19, MRPL2, MRPL28, MRPL33, MRPL35, MRPL4, MRPL45, MRPL46, MRPL47, MRPL49, MRPL50, MRPL55, MRPS10, MRPS12, MRPS14, MRPS17, MRPS18A, MRPS30, MSANTD2, MSANTD3, MSANTD7, MSRB1, MSRB3, MT1F, MTCL1, MTCL2, MTDH, MTERF3, MTFMT, MTFR1L, MTG2, MTHFD2, MTMR10, MTMR4, MTMR9, MTNAP1, MTPAP, MTPN, MTR, MTUS1, MTUS2, MUL1, MXD1, MYBPC2, MYF5, MYH1, MYH2, MYH3, MYH6, MYH7, MYL2, MYL3, MYLIP, MYLK2, MYLK3, MYLK4, MYNN, MYO16, MYO18B, MYO7A, MYOC, MYOG, MYORG, N4BP3, NAA15, NAA30, NAA50, NAA80, NAB2, NAIP, NANOG, NANP, NAP1L4, NAPA, NAV2, NAV3, NAXD, NBEA, NBPF11, NBPF12, NBPF20, NCAM1, NCAPD2, NCAPG, NCBP2AS2, NCKAP1, NCKAP5L, NCOA1, NDEL1, NDFIP2, NDUFA12, NDUFA13, NDUFA5, NDUFA7, NDUFA8, NDUFA9, NDUFAB1, NDUFAF1, NDUFAF7, NDUFAF8, NDUFB1, NDUFB3, NDUFB4, NDUFB6, NDUFB8, NDUFC1, NDUFC2, NDUFS2, NDUFS8, NDUFV2, NEK11, NEMP1, NEURL2, NF2, NFIC, NFIL3, NFKBIZ, NGRN, NHLRC3, NHSL3, NIN, NINL, NIPA2, NIPSNAP1, NKAIN1, NKAIN4, NKIRAS1, NLRP1, NMNAT1, NNAT, NOAZFP, NOCT, NOP16, NOP53, NOP9, NOS1, NOTCH2, NOTUM, NOX4, NPAS2, NPAS3, NPHP3, NPTXR, NR1H3, NR4A1, NR4A2, NR4A3, NSF, NSUN4, NT5C2, NT5C3B, NT5E, NTM, NTRK3, NUAK1, NUAK2, NUDT11, NUDT19, NUDT8, NUFIP2, NUP153, NUP43, NUP50, NUP98, NUPR1, NVL, NXN, NXPE3, NXPH2, OCA2, OCRL, ODF2L, OFD1, OGFOD1, OGFR, OGFRL1, OIP5, ONECUT2, OPTN, OSBPL11, OSBPL1A, OSCP1, OSTN, OTUD1, OTUD7A, OXCT1, OXR1, OXSM, OXSR1, OXTR, P2RX4, P2RY14, P2RY2, P4HA1, PAAF1, PABPN1, PAFAH1B1, PAFAH2, PAIP2, PALM, PALMD, PAN3, PANK4, PAPPA, PAQR4, PAQR7, PAQR8, PARK7, PARM1, PARP16, PAX3, PBX2, PCBD2, PCBP1, PCBP4, PCDH11X, PCDH18, PCDH7, PCGF5, PCLAF, PCLO, PCMT1, PCMTD2, PCNT, PCNX1, PCYOX1L, PCYT1B, PDAP1, PDCD10, PDCD1LG2, PDCD4, PDE11A, PDE12, PDE1C, PDE3B, PDE4A, PDE4B, PDE4D, PDGFB, PDHX, PDK4, PDLIM1, PDLIM3, PDLIM5, PDPK1, PDXDC1, PDZD7, PDZD8, PDZRN3, PEAR1, PEBP4, PEDS1, PEG10, PEG3, PELO, PERM1, PET117, PEX11A, PEX11B, PEX13, PEX14, PFKM, PFKP, PGBD5, PGK1, PGLS, PGM1, PGP, PHACTR3, PHC1, PHF14, PHF19, PHF20, PHF21A, PHGDH, PHKA1, PHKB, PHTF2, PIEZO2, PIGP, PIK3R3, PITHD1, PITPNC1, PITRM1, PITX1, PJA1, PJVK, PKD2, PKHD1, PKIG, PLA2G12A, PLA2G7, PLAAT5, PLAG1, PLAGL1, PLCB2, PLCD3, PLCG1, PLCG2, PLEKHA1, PLEKHA3, PLEKHA5, PLEKHB2, PLEKHG4, PLEKHH1, PLIN4, PLK4, PLN, PLPPR1, PLXDC2, PLXNA3, PLXNA4, PMS1, PNMA6A, PNPLA3, PNPLA8, PNRC1, PODXL, POLA1, POLA2, POLR1F, POLR1G, POLR2C, POLR2I, POLR2K, POLR3GL, POM121, POMC, PON2, POP7, POSTN, POU2AF2, POU2F2, POU4F1, PPA2, PPARGC1A, PPFIBP2, PPIC, PPIF, PPIG, PPIL3, PPM1J, PPM1L, PPP1CB, PPP1CC, PPP1R15B, PPP1R1A, PPP1R2, PPP2CA, PPP2CB, PPP2R2A, PPP2R5E, PPP3CA, PPP3R1, PPP4R2, PPP6C, PPTC7, PPWD1, PRAG1, PRCC, PRDM11, PRDM2, PRDM6, PRDX6, PREB, PRELID3A, PREX2, PRICKLE3, PRKAA1, PRKAR1B, PRKAR2A, PRKCSH, PRKCZ, PRKRA, PRLR, PRMT2, PRND, PRP4K, PRPF19, PRPF4, PRPF8, PRPS1, PRPSAP1, PRRG1, PRUNE2, PRXL2A, PSEN2, PSMA3, PSMB1, PSMB6, PSMC3IP, PSMD12, PSME3, PSME4, PSORS1C1, PSPH, PTDSS1, PTGFR, PTK7, PTP4A1, PTPN1, PTPN21, PTPN3, PVALEF, PVR, PWWP3A, PYCR1, PYGM, PYROXD2, PYURF, QARS1, QPRT, QSOX1, RAB10, RAB11FIP2, RAB14, RAB18, RAB1A, RAB21, RAB34, RAB37, RAB3IL1, RAB40C, RAB5A, RAB5IF, RAB7A, RABGEF1, RABL2A, RABL2B, RABL6, RACK1, RAD18, RAD23B, RADIL, RAF1, RALGAPA2, RAMP1, RANBP10, RANBP17, RANBP6, RAP1GAP2, RAPGEF1, RARG, RARS2, RASA4, RASA4B, RASL11B, RAVER1, RBBP6, RBKS, RBM12, RBM14, RBM14-RBM4, RBM15, RBM18, RBM27, RBM43, RBM8A, RC3H1, RCOR1, RDH14, REEP2, REEP5, RELT, REPIN1, RET, RETSAT, RFK, RFTN1, RFX3, RGS7BP, RHEB, RHOA, RHOC, RHOQ, RHOT2, RHOU, RIC1, RILP, RINL, RIOK3, RIPOR2, RIPOR3, RLIM, RMI2, RMND1, RMND5A, RNF10, RNF11, RNF112, RNF114, RNF141, RNF170, RNF227, RO60, ROGDI, RPA1, RPIA, RPL10, RPL10A, RPL11, RPL13, RPL13A, RPL17, RPL18, RPL18A, RPL19, RPL23, RPL26, RPL27, RPL27A, RPL28, RPL31, RPL34, RPL35A, RPL36, RPL36A, RPL39, RPL39L, RPL41, RPL5, RPL6, RPL8, RPP14, RPRD1A, RPRD1B, RPS10, RPS11, RPS12, RPS14, RPS15, RPS17, RPS18, RPS20, RPS27A, RPS27L, RPS3, RPS3A, RPS6, RPS6KA3, RPS7, RPS8, RPSA, RPUSD2, RRAD, RRAGA, RRM2B, RRN3, RRP15, RRP36, RTF1, RTKN2, RTL1, RTL8B, RTL9, RTN4RL1, RTN4RL2, RUFY1, RUFY2, RUMY1, RXRA, RYR3, S100A1, S100A16, SAMD13, SAMM50, SAR1A, SAR1B, SARDH, SBDS, SCAF1, SCAF8, SCAND3, SCARF1, SCD5, SCML1, SCN1B, SCOC, SCRN1, SCT, SCX, SDC4, SDE2, SDHB, SDHC, SDHD, SDK2, SEC11A, SEC13, SEC16A, SEC22B, SEC24A, SELENOI, SELENOK, SELENOO, SELENOT, SEMA3A, SEMA3G, SEMA4D, SEMA5A, SEMA6A, SENP2, SEPHS2, SEPTIN4, SEPTIN5, SEPTIN6, SERAC1, SERPINA5, SERPINB1, SERTAD1, SESN2, SETD3, SETDB2, SEZ6L2, SF1, SFR1, SFXN3, SGCE, SGK1, SGMS2, SGO1, SH2B2, SH2B3, SH3BP5, SH3GL3, SH3YL1, SHC1, SHC2, SHC3, SHF, SHISA3, SHOX2, SHROOM3, SIK2, SIKE1, SIVA1, SIX5, SKIL, SKP1, SKP2, SLC11A2, SLC12A6, SLC12A9, SLC15A4, SLC16A1, SLC16A3, SLC19A2, SLC20A1, SLC24A2, SLC25A12, SLC25A20, SLC25A24, SLC25A25, SLC25A30, SLC25A32, SLC25A34, SLC25A37, SLC25A4, SLC25A42, SLC25A44, SLC25A51, SLC26A11, SLC2A1, SLC2A8, SLC30A1, SLC31A1, SLC35A4, SLC35D2, SLC35E1, SLC35E4, SLC35F1, SLC36A1, SLC37A4, SLC38A6, SLC43A2, SLC49A4, SLC66A2, SLC6A8, SLC7A2, SLC7A5, SLC7A7, SLCO1A2, SLCO4A1, SLCO4C1, SLCO5A1, SLF2, SLIRP, SLX4IP, SMAD3, SMAD7, SMAD9, SMARCC2, SMIM12, SMOC1, SMPDL3A, SMTNL2, SMU1, SMURF1, SNN, SNU13, SNX1, SNX13, SNX18, SNX19, SNX30, SNX4, SOBP, SOCS2, SOCS7, SOHLH2, SOSTDC1, SOX11, SOX12, SOX17, SOX18, SP5, SPAG6, SPAG9, SPATA2, SPATA6, SPATA6L, SPC25, SPHK1, SPHKAP, SPIDR, SPIN2A, SPIN4, SPMIP4, SPON2, SPPL2A, SPRED3, SPRTN, SPSB4, SPTBN2, SPTBN4, SPTSSA, SPTY2D1, SQOR, SRA1, SRGAP2, SRGAP3, SRP9, SRPK1, SRPRA, SRSF2, SRSF3, SRSF7, SRXN1, SS18L1, SSBP2, SSR2, SSR3, ST3GAL1, ST6GAL2, ST6GALNAC4, ST6GALNAC6, STAC, STAC3, STAM, STARD10, STARD3, STAT5B, STAU1, STAU2, STEAP4, STK11IP, STK25, STK33, STK39, STK40, STMN1, STOX1, STRAP, STRIP1, STRIT1, STRN4, STUB1, STUM, STX12, STXBP6, STYX, SUB1, SUCLA2, SUCLG2, SUCO, SUDS3, SULT1A1, SULT1E1, SUMF1, SUMO1, SUMO3, SUPT3H, SURF4, SVIL, SWI5, SWT1, SYCE1L, SYNE3, SYNGAP1, SYNPO, SYT1, SYT11, SYT14, SYT6, TACO1, TACR3, TADA2B, TAF13, TAF7, TAF9, TAF9B, TAFA2, TANK, TAOK1, TARBP2, TARDBP, TARS1, TAS1R1, TASOR, TBC1D19, TBC1D22B, TBC1D2B, TBC1D5, TBCC, TBX15, TBX18, TBX4, TCEA1, TCEAL3, TCEAL7, TCF25, TCF3, TCF7L2, TCIM, TCTN1, TCTN2, TDRD6, TECTA, TENM1, TENM3, TENT5C, TEX2, TEX9, TFAM, TFAP4, TFG, TFRC, TGFB1I1, THAP8, THBD, THBS4, THG1L, THNSL1, THRB, THUMPD1, THUMPD3, TICAM1, TIGD4, TIGD7, TIMM10B, TIMM17A, TIMM21, TIMM23, TIMM23B, TIMM50, TIMM8A, TIMM8B, TINF2, TIPE3, TLE4, TM2D2, TM2D3, TM4SF1, TMBIM1, TMBIM6, TMED5, TMEM11, TMEM120B, TMEM121B, TMEM129, TMEM131L, TMEM150A, TMEM169, TMEM184B, TMEM185A, TMEM186, TMEM200B, TMEM201, TMEM230, TMEM233, TMEM243, TMEM255A, TMEM33, TMEM35B, TMEM40, TMEM41A, TMEM41B, TMEM44, TMEM51, TMEM63B, TMEM65, TMEM67, TMEM70, TMEM8B, TMEM94, TMEM98, TMIGD3, TMOD1, TMTC1, TNC, TNFAIP1, TNMD, TNNC1, TNNI1, TNNT1, TNNT2, TOB2, TOGARAM1, TOGARAM2, TOMM40L, TOMM5, TOMM70, TOP6BL, TOR1AIP1, TP53BP1, TP53INP2, TPCN1, TPD52L1, TPM3, TPPP, TPSAB1, TPSB2, TRAF1, TRANK1, TRAPPC10, TRAPPC2, TRAPPC6B, TRIAP1, TRIB1, TRIM13, TRIM16, TRIM32, TRIM63, TRIM7, TRIP10, TRIP4, TRIQK, TRMT10A, TRMT10C, TRO, TSC1, TSFM, TSLIG3C, TSPAN18, TSPAN6, TSSC4, TTC12, TTC33, TTC34, TTC39A, TTC4, TTC7B, TTLL1, TTLL3, TTLL4, TTLL7, TUBB4B, TUT1, TXLNA, TXN, TXNDC11, TXNRD1, TYW2, UAP1, UBAC1, UBALD2, UBAP1, UBC, UBE2A, UBE2B, UBE2D1, UBE2D2, UBE2D4, UBE2E1, UBE2F, UBE2K, UBE2L3, UBE2N, UBE2O, UBE2Q2, UBE2QL1, UBE2R2, UBE2V2, UBE3A, UBE3C, UBE3D, UBIAD1, UBL5, UBN1, UBQLN1, UBR4, UBTD1, UCHL1, UCHL5, UCK2, UCP3, UHRF1, ULK1, UNC13C, UNC5C, UNC5CL, UPF1, UQCC4, UQCC5, UQCR11, UQCRB, UQCRC1, UQCRFS1, UQCRQ, URGCP, USH1C, USP11, USP13, USP15, USP32, USP38, USP45, USP47, USP53, USP7, USP9X, USPL1, UTP15, VAMP3, VAMP5, VAPA, VAPB, VAT1, VBP1, VCPIP1, VDAC1, VDR, VEGFA, VGLL3, VGLL4, VIM, VIPAS39, VIPR2, VLDLR, VMAC, VPS13D, VPS18, VPS26B, VPS37A, VWA5A, WAPL, WARS2, WASHC2C, WBP11, WBP1L, WDR12, WDR26, WDR31, WDR33, WDR37, WDR47, WDR76, WDR82, WDR91, WFIKKN1, WHR1, WLS, WNK2, WNT3, WNT5B, WTAP, WWOX, WWP1, XBP1, XRRA1, YAE1, YBEY, YBX1, YIPF6, YIPF7, YME1L1, YTHDF1, YTHDF2, YTHDF3, YWHAE, YWHAG, YWHAH, YY1, YY1AP1, ZBED8, ZBTB12, ZBTB20, ZBTB37, ZBTB38, ZBTB43, ZBTB44, ZBTB7A, ZBTB7B, ZBTB7C, ZC2HC1A, ZC3H12A, ZC3H12D, ZC3H15, ZCCHC17, ZCCHC9, ZCWPW1, ZCWPW2, ZDHHC1, ZDHHC5, ZDHHC7, ZFAND6, ZFP36, ZFP90, ZFP91, ZFTA, ZHX2, ZIC4, ZIM2, ZKSCAN7, ZMAT2, ZMIZ1, ZMYM1, ZNF114, ZNF117, ZNF146, ZNF182, ZNF185, ZNF189, ZNF200, ZNF233, ZNF256, ZNF280B, ZNF280C, ZNF281, ZNF300, ZNF311, ZNF318, ZNF334, ZNF33B, ZNF385A, ZNF419, ZNF460, ZNF462, ZNF496, ZNF521, ZNF528, ZNF546, ZNF548, ZNF574, ZNF581, ZNF614, ZNF618, ZNF624, ZNF629, ZNF667, ZNF672, ZNF680, ZNF681, ZNF682, ZNF704, ZNF713, ZNF730, ZNF750, ZNF764, ZNF768, ZNF772, ZNF774, ZNF776, ZNF778, ZNF791, ZNF805, ZNF83, ZNF846, ZNF865, ZNHIT3, ZRANB1, ZSWIM1, ZWINT, ZXDC, ZYG11B

Column: Table12.xlsx-SM_APG-Unnamed_0
Genes (47): ABRA, ADIPOQ, B3GALT1, C14orf132, C1orf216, CHGB, CRACD, CSDC2, DCX, DIPK2A, ELMOD1, ENOSF1, ETV5, FAM171A2, GADD45G, IL17B, KATNAL2, KCNA5, KCNMA1, KSR2, LILRB1, LURAP1, MAPK14, MED30, METTL21C, NPAS2, OAS1, OTUD1, PCLO, PKHD1, PLPPR4, RALGPS2, SAA2, SERINC5, SLC16A9, SLC4A1, SMAD9, SMIM5, SMUG1, SPHKAP, SPTA1, TPPP3, TRARG1, TSLIG3A, ZNF10, ZNF254, ZNF831
